Paper: PMC6160918
Gene lists read by software from the paper's tables and supplementary files (Rummagene). Names were converted to human gene symbols, whatever the organism studied; row order is not kept.

Column: pharmaceutics-10-00138.nxml--hCD81_LEL
Caption: mutants, the de novo cysteine bond was placed to connect helices A and B (**Table 1**)  Variants of human CD81 large extracellular loop (hCD81 LEL) designed for stabilization with de novo cysteine bonds. Indicated are amino acids that were mutated to cysteine, their position and the measured melting temperature (Tm)Variantwild typeC1C2C3C4C5C6C7C8C9C10C11
Genes (8): C12orf57, C2, C3, C4A, C5, C6, C7, C9
